Paper: PMC8132182
Source: Rummagene, which extracts columns of genes from supplementary tables. Genes are given as human symbols even where the study used another organism, and not in the table's order.

Column: CYTO-97-1044.nxml--Specificity
Caption: This 40‐color panel (Table **2**)  Reagents used for OMIP‐069ViabilityCD45CD3CD4CD8CD25TCRγδCD14CD16CD11cCD19CD20CD24CD39IgDIgGIgMCD141CD1cCD123CD2CD56CCR7CD27CD28CD45RACD95CD127CD337CCR6CCR5CXCR5CXCR3HLA‐DRCD38CD57PD‐1CD159aCD159cCD314
Genes (25): B3GAT1, CCR5, CCR6, CCR7, CD14, CD19, CD2, CD24, CD27, CD28, CD38, CD4, CD8A, CXCR3, CXCR5, ENTPD1, FAS, IL3RA, IL7R, KLRC2, KLRK1, NCAM1, NCR3, PTPRC, THBD
